Paper: PMC9761218
Source: Rummagene, which extracts columns of genes from supplementary tables. Genes are given as human symbols even where the study used another organism, and not in the table's order.

Column: sj-docx-1-tct-10.1177_15330338221138213.docx-0-Gene
Caption: sj-docx-1-tct-10.1177_15330338221138213 - Supplemental material for Evaluate the Prognosis of MYC/TP53 Comutation in Chinese Patients with EGFR-Positive Advanced NSCLC Using Next-Generation Sequencing: A Retrospective Study  Click here for additional data file
Genes (82): ALK, APC, ARID1A, ARID2, B2M, BRAF, BRCA1, BRCA2, BRINP3, BRIP1, BTK, CARD11, CASP8, CCND1, CCNE1, CDK12, CDK4, CDK6, CDKN2A, CHEK2, CREBBP, CSMD3, CTNNB1, DNMT3A, EGFR, EPHA3, EPHA5, ERBB2, ERBB3, ERBB4, FANCA, FAS, FGF3, FGFR1, GATA3, GRM3, H1-2, IKZF1, IL7R, INHBA, JAK1, KDM5A, KEAP1, KIT, KMT2A, KMT2D, KRAS, LRP1B, MDM4, MET, MTOR, MYC, NFE2L2, NSD1, NTRK1, NTRK3, OR4C6, PIK3CA, PIK3CG, POM121L12, PPP2R1A, PRKN, PTEN, PTPRD, RB1, RICTOR, ROS1, SDHA, SETD2, SLC34A2, SMAD4, SMARCA4, SOX9, SPTA1, STK11, TET2, TP53, TP63, TRIM58, TSC2, WT1, YES1
